Source: Rummagene, which extracts columns of genes from supplementary tables. Genes are given as human symbols even where the study used another organism, and not in the table's order.

Genes (19): FAU, HTR1E, PSMD1, RPS13, RPS15, RPS16, RPS17, RPS18, RPS19, RPS20, RPS21, RPS23, RPS24, RPS25, RPS26, RPS27, RPS28, RPS29, RPS5
Column: KHVI_A_2463191_SM1543.docx-1-

Paper: PMC11817526
